Paper: PMC4416191 (part 7 of 15)
Gene lists read by software from the paper's tables and supplementary files (Rummagene). Names were converted to human gene symbols, whatever the organism studied; row order is not kept.

Column: 1471-2164-16-S4-S1-S5.xlsx-core_pairs_OV-ceRNA1
Genes (2300): AARS1, AASDHPPT, ABAT, ABCA1, ABCA3, ABCA8, ABCD3, ABCE1, ABCF1, ABCG2, ABHD10, ABHD11, ABHD3, ABHD4, ABI1, ABITRAM, ABL1, ABLIM1, ACAA1, ACAA2, ACACA, ACAD8, ACADM, ACAT1, ACAT2, ACBD3, ACLY, ACO1, ACP1, ACP2, ACSL1, ACSL3, ACTMAP, ACTN1, ACTN4, ACTR1A, ACTR1B, ACTR2, ACTR6, ACVR1, ACYP2, ADA2, ADAM9, ADD1, ADD3, ADGRA3, ADGRB3, ADGRG1, ADGRL3, ADGRL4, ADH5, ADI1, ADIPOR2, ADM, ADNP, ADNP2, ADPGK, ADSS2, AEBP1, AFTPH, AGK, AGL, AGO1, AGPAT1, AGPAT5, AHCY, AHCYL1, AHR, AK1, AK2, AKAP11, AKAP12, AKT1, AKTIP, ALCAM, ALDH3A2, ALDH7A1, ALG6, ALG9, ALKBH1, AMD1, AMFR, AMOTL2, AMPD2, ANK2, ANKMY2, ANKRA2, ANKRD10, ANKRD11, ANKRD17, ANKRD27, ANKRD46, ANKRD49, ANKRD6, ANOS1, ANP32E, ANXA4, ANXA6, ANXA7, AOPEP, AP1G1, AP1S2, AP2A2, AP2B1, AP2M1, AP3D1, AP3M2, AP3S2, APBA2, APH1A, APLP2, APMAP, APOLD1, APP, APPBP2, APPL1, APPL2, APTX, AQP1, AQP4, ARCN1, AREL1, ARF1, ARF3, ARF6, ARFGAP3, ARFIP2, ARHGAP12, ARHGAP17, ARHGAP29, ARHGAP5, ARHGEF18, ARHGEF2, ARHGEF3, ARHGEF6, ARHGEF7, ARID1A, ARID5B, ARL1, ARL2, ARL4A, ARL4C, ARL5A, ARMC1, ARMCX3, ARNT2, ARPC1A, ARPC3, ARPC4, ARPC5L, ASAH1, ASCC1, ASCC3, ASH2L, ASRGL1, ASTN1, ASXL2, ATF1, ATF3, ATF7IP, ATG12, ATG5, ATP10D, ATP1A2, ATP1B2, ATP2A2, ATP2B1, ATP2B4, ATP2C1, ATP6V0E1, ATP6V0E2, ATP6V1A, ATP6V1B2, ATP6V1D, ATP6V1E1, ATP6V1G2, ATP9A, ATRX, ATXN1, ATXN10, ATXN2, AUH, AUTS2, AZIN1, B3GAT1, B4GALT5, BABAM2, BACE1, BAG1, BAG5, BAMBI, BASP1, BAZ1B, BAZ2B, BBS1, BBS10, BBS4, BCAS2, BCHE, BCKDK, BCL10, BCL2L13, BCL6, BCL7B, BCLAF1, BDH2, BECN1, BET1, BEX4, BFAR, BID, BIN1, BIRC2, BLCAP, BLMH, BMAL1, BMERB1, BMI1, BMPR1A, BNIP3, BPGM, BPTF, BRD2, BRD3, BRD4, BSCL2, BSDC1, BSG, BTAF1, BTBD1, BTBD3, BTG3, BUB3, BZW1, C11orf58, C11orf68, C1D, C1S, C1orf174, C1orf216, C2CD5, C2orf42, C3AR1, C5orf15, C5orf22, C6orf120, C6orf62, C8orf33, C9orf78, CA12, CA2, CAAP1, CAB39, CACYBP, CADM1, CALCOCO2, CALD1, CALM1, CALM3, CALR, CALU, CAMLG, CAMSAP2, CAND1, CANT1, CANX, CAP2, CAPRIN1, CAPRIN2, CAPZA1, CAPZA2, CAPZB, CARHSP1, CASC3, CASD1, CASK, CASP3, CAST, CAT, CAV1, CAVIN1, CBFB, CBR4, CBS, CBX1, CBX3, CBX5, CBX6, CBY1, CCDC28A, CCDC47, CCDC59, CCDC86, CCDC92, CCL2, CCN1, CCN2, CCNB1, CCNC, CCND2, CCND3, CCNG1, CCNL1, CCT6A, CD151, CD163, CD164, CD2BP2, CD302, CD44, CD46, CD47, CD53, CD58, CD59, CD83, CD93, CDC23, CDC25B, CDC34, CDC42, CDC42BPA, CDC50A, CDH11, CDH2, CDIPT, CDK2AP2, CDKN1A, CDKN1B, CDKN2AIP, CDS2, CDV3, CDYL, CEBPG, CELSR2, CENPF, CENPU, CEP170, CEP350, CEP57, CEP68, CEPT1, CERK, CERT1, CES2, CHCHD3, CHCHD7, CHD1, CHD9, CHFR, CHL1, CHMP1B, CHMP2B, CHMP7, CHN1, CHORDC1, CHST10, CHST12, CHST2, CHSY1, CIAO1, CIAPIN1, CIRBP, CISD1, CKAP2, CKAP4, CKLF, CKS1B, CLASP1, CLASP2, CLCN3, CLDND1, CLEC2B, CLIC4, CLINT1, CLIP2, CLIP3, CLK2, CLK4, CLN5, CLP1, CLSTN1, CMTM6, CNDP2, CNIH1, CNOT2, CNOT7, CNOT8, CNP, CNTNAP1, COASY, COBL, COG2, COG5, COIL, COL1A2, COL3A1, COL4A1, COL4A2, COL4A5, COL5A2, COL6A3, COLEC12, COLGALT2, COMMD10, COMMD3, COMMD8, COMMD9, COMT, COPA, COPS2, COPS4, COPS6, COPS7A, COPS8, COPZ1, COQ10B, COQ2, COQ9, CORO1C, CORO2B, COTL1, COX11, COX7A2L, CP, CPD, CPNE1, CPNE3, CPSF4, CPSF6, CRBN, CREB3L2, CREBL2, CREG1, CRIM1, CRK, CRLF3, CRMP1, CRNKL1, CROT, CRTC3, CRY1, CRYZ, CRYZL1, CS, CSDE1, CSE1L, CSF1R, CSK, CSNK1A1, CSNK1D, CSNK1E, CSNK1G2, CSNK2A1, CSNK2A2, CSRP1, CSTF3, CTBP2, CTCF, CTDSP1, CTDSP2, CTNNA1, CTNNA2, CTNNBIP1, CTNND1, CTNND2, CTR9, CTSA, CTSK, CTSO, CTSS, CUL1, CUL2, CUL3, CUL4A, CUL5, CX3CR1, CXADR, CXCL10, CXCL14, CXCR4, CYB5A, CYB5B, CYB5R1, CYB5R4, CYBC1, CYBRD1, CYFIP1, CYFIP2, CYP51A1, CYREN, CYRIB, CZIB, DAAM1, DAAM2, DAB2, DAG1, DAP, DAP3, DARS1, DAZAP1, DAZAP2, DBF4, DBN1, DBNDD2, DCK, DCLK1, DCN, DCP1A, DCP2, DCPH1, DCTD, DCTN4, DCTN6, DCUN1D1, DDB1, DDHD2, DDIT4, DDOST, DDX17, DDX18, DDX19A, DDX21, DDX23, DDX3X, DDX42, DDX46, DDX47, DEGS1, DEK, DELE1, DENND4B, DENR, DEPP1, DERA, DERL1, DERL2, DEXI, DFFA, DHCR24, DHFR, DHRS3, DHX15, DHX40, DIABLO, DIMT1, DKC1, DKK3, DLAT, DLD, DLG5, DLST, DMTF1, DMXL1, DMXL2, DNAAF5, DNAJA2, DNAJA3, DNAJB1, DNAJB14, DNAJB6, DNAJB9, DNAJC15, DNM1L, DNPEP, DOCK4, DOK5, DPF2, DPM2, DPP3, DPP6, DPP8, DPY19L1, DPY19L4, DPYD, DPYSL3, DR1, DSE, DTNA, DTX4, DUSP1, DUSP14, DUSP22, DUSP6, DUT, DVL3, DYNC1LI1, DYNLT3, E2F3, E2F6, EBAG9, ECHDC1, ECHDC2, ECM2, EDNRB, EEIG1, EFCAB14, EFEMP1, EFHC1, EFHD1, EFHD2, EFNA1, EFNB2, EFS, EGFR, EGR1, EHBP1, EHD4, EI24, EID1, EIF1AX, EIF2AK1, EIF2AK3, EIF2S1, EIF2S2, EIF3A, EIF3B, EIF3J, EIF4B, EIF4E, EIF4EBP2, EIF4H, EIF5, EIF5B, EIPR1, ELAVL1, ELF1, ELMO1, ELMO2, ELOA, ELOC, ELOVL1, EMC1, EMC8, EMP1, ENAH, ENC1, ENDOD1, ENO2, ENPP2, ENTPD6, ENTR1, ENY2, EP300, EPAS1, EPB41L2, EPCIP, EPHA4, EPM2AIP1, EPS15, EPS8, ERBIN, ERCC8, ERGIC2, ERLIN2, ERP29, ESF1, ETF1, ETFRF1, ETV5, EVI2A, EVI2B, EXOC1, EXT2, EXTL2, EZH2, F13A1, F2R, F3, F8, F8A1, FADD, FADS1, FADS2, FAM107A, FAM111A, FAM120A, FAM131A, FAM222B, FAM32A, FAM53C, FAM89B, FAM8A1, FARP1, FBXL12, FBXL5, FBXL7, FBXO21, FBXO28, FBXO3, FBXO34, FBXO9, FBXW11, FBXW2, FCGR2A, FCGRT, FCHSD2, FDFT1, FDX1, FEM1C, FEN1, FEZ2, FHL1, FILIP1L, FIP1L1, FJX1, FKBP1A, FLNC, FLOT1, FMR1, FN1, FN3KRP, FNBP1, FNBP1L, FNBP4, FNDC3A, FNDC3B, FNDC4, FOS, FOXG1, FOXO1, FRYL, FSCN1, FSTL1, FTO, FUBP3, FUCA1, FUS, FUT8, FXR1, FZD3, FZD7, G3BP1, G3BP2, GAB2, GABBR1, GADD45A, GAL3ST4, GALNS, GALNT1, GALNT7, GANAB, GAP43, GAPVD1, GARRE1, GATAD1, GATAD2A, GATD3, GATM, GBE1, GBP1, GBP2, GCA, GCC2, GCLC, GCLM, GCSH, GDI1, GDI2, GEM, GET1, GFAP, GFPT2, GGA1, GGNBP2, GGPS1, GHITM, GID8, GIMAP4, GINS1, GIPC1, GLB1, GLDC, GLG1, GLIPR1, GLRX, GLRX5, GLUD1, GMFB, GMNN, GNA12, GNAI2, GNAI3, GNB1, GNG12, GNG4, GNPDA1, GNS, GOLGA4, GOLGA5, GOLGA8A, GOLGB1, GOLM1, GOLPH3, GOLPH3L, GOLT1B, GORASP1, GORASP2, GOSR1, GOT1, GOT2, GPATCH8, GPBP1L1, GPD1L, GPI, GPKOW, GPNMB, GPR137B, GPR19, GPR37, GPRASP1, GPRC5B, GPX3, GPX7, GRAMD2B, GRB10, GRB2, GRIA2, GRPEL1, GRSF1, GSDME, GSK3B, GSPT1, GSPT2, GSTA4, GSTM3, GTF2A2, GTF2B, GTF2E1, GTF2E2, GTF2H1, GTF2H5, GTF2I, GTF3C1, GTF3C2, GYG1, GYS1, H1-0, H2AZ2, H2BC21, HABP4, HACD2, HACD3, HADH, HADHA, HARS1, HARS2, HCCS, HCLS1, HDAC1, HDAC2, HDAC3, HDAC9, HDDC2, HDGF, HDGFL3, HDHD5, HDLBP, HEATR1, HEBP1, HECA, HECTD3, HEG1, HELZ, HERC2, HERPUD1, HES1, HGSNAT, HK1, HLA-DPB1, HLA-DQB1, HLTF, HMBOX1, HMGB2, HMGB3, HMGCL, HMGCR, HMGN4, HMOX1, HNRNPA0, HNRNPC, HNRNPDL, HOMER1, HPRT1, HPS5, HRH1, HS1BP3, HS2ST1, HSD17B11, HSDL2, HSPA2, HSPA9, HSPB8, HSPBAP1, HSPH1, HTATSF1, HYOU1, IBTK, ICE1, ICE2, ICMT, ID2, ID4, IDH1, IDH3A, IER2, IER5, IFI44L, IFIT5, IFNGR2, IFRD1, IFT57, IFT81, IFT88, IGF2BP2, IGF2R, IGFBP3, IGFBP4, IGFBP5, IGSF3, IL10RB, IL13RA1, ILF3, IMP3, IMPA1, ING3, INHBB, INPP5A, INPP5F, INSIG1, INSIG2, INSM1, IPO9, IQGAP1, IRAK1, IRF9, IRS2, ISCA1, ISCU, ISOC1, ITFG1, ITGA5, ITGA6, ITGB1BP1, ITM2A, ITM2C, ITPKB, ITPRID2, IVNS1ABP, JADE1, JAG1, JAK1, JAM3, JMJD1C, JOSD1, JPT1, JTB, JUN, JUNB, JUND, KANSL2, KBTBD11, KBTBD2, KCMF1, KCNJ16, KCNJ2, KCTD12, KCTD3, KCTD5, KDELR1, KDELR2, KHDC4, KHDRBS3, KHSRP, KIAA0232, KIDINS220, KIF13B, KIF1A, KIF1B, KIF2A, KIF3B, KIF5B, KIF5C, KIFBP, KLC1, KLF10, KLF2, KLF6, KLHDC3, KLHL2, KLHL21, KLHL23, KLHL9, KMT5B, KPNA1, KPNA2, KPNA3, KPNB1, KRAS, KRCC1, KRR1, KRT10, KYAT3, LAGE3, LAMC1, LAMP1, LAMP2, LANCL1, LANCL2, LAPTM5, LARP1, LARS1, LASP1, LBR, LDOC1, LEMD3, LEPROT, LEPROTL1, LETMD1, LHFPL2, LHFPL6, LIMA1, LIMCH1, LIMS1, LITAF, LMAN2L, LMO2, LMO3, LMO4, LPL, LPXN, LRIG1, LRP1, LRP4, LRPAP1, LRPPRC, LRRC17, LRRC40, LRRC41, LRRC59, LRRC8D, LRRFIP1, LRRN3, LRRTM2, LSAMP, LSG1, LSM1, LSM12, LSM14A, LSM5, LTBP1, LUC7L, LUC7L2, LYN, LYPLA1, LYRM1, LYRM2, LYRM4, LYZ, LZTFL1, M6PR, MACF1, MACIR, MACROH2A1, MAD2L1, MAEA, MAFB, MAFF, MAGEF1, MAGI2, MAML1, MAN1C1, MAN2A1, MAN2B2, MANSC1, MAP1LC3B, MAP2, MAP2K1, MAP3K15, MAP3K4, MAP4, MAP4K3, MAP4K4, MAP7D1, MAPK1, MAPK10, MAPK6, MAPRE1, MAPT, MARCHF2, MARCHF3, MARCHF6, MARCHF7, MARCKS, MARF1, MARK3, MARK4, MAT2A, MAT2B, MATN2, MBD1, MBD3, MBD4, MBNL1, MBP, MCAM, MCFD2, MCL1, MCM3, MCM6, MCTS1, MCUR1, ME2, MEA1, MED1, MED13, MED17, MED21, MED23, MED27, MED28, MED4, MEGF9, MEIS1, MEIS2, MEMO1, MEN1, MEPCE, METAP1, METAP2, MEX3C, MFHAS1, MFN2, MFSD1, MFSD12, MGAT1, MGLL, MGP, MGRN1, MID1, MID1IP1, MIEF1, MINPP1, MIS12, MKNK1, MKNK2, MKRN1, MKRN2, MLC1, MMD, MMP2, MMUT, MNT, MOAP1, MOB4, MOCS2, MORC3, MOSPD1, MOXD1, MPC1, MPC2, MPDU1, MPDZ, MPHOSPH6, MPP1, MRC2, MREG, MRFAP1L1, MRM2, MRPL11, MRPL15, MRPL17, MRPL19, MRPL22, MRPL24, MRPL28, MRPL34, MRPL35, MRPL42, MRPL49, MRPL57, MRPL9, MRPS10, MRPS11, MRPS14, MRPS16, MRPS18A, MRPS18B, MRPS2, MRPS27, MRPS35, MRPS7, MRTFB, MRTO4, MS4A4A, MS4A6A, MSMO1, MSN, MSRA, MSRB1, MSRB2, MSX1, MTCH2, MTCP1, MTDH, MTERF1, MTHFD2, MTMR1, MTMR2, MTMR4, MTMR6, MTMR9, MTREX, MTUS1, MX1, MXI1, MXRA5, MXRA8, MYC, MYCBP2, MYD88, MYDGF, MYH10, MYLK, MYO10, MYO1B, MYO6, NAP1L1, NAP1L3, NAP1L4, NAPA, NASP, NAT10, NAV2, NBN, NBR1, NCALD, NCAN, NCBP2, NCK2, NCOA1, NCOA6, NCOR1, NDE1, NDEL1, NDN, NDP, NDRG1, NDRG2, NDRG3, NDRG4, NDUFA10, NDUFA5, NDUFA9, NDUFC2, NECAP1, NECAP2, NEDD8, NEDD9, NEK4, NELL2, NETO2, NFASC, NFE2L1, NFIB, NFIC, NFIL3, NGDN, NGLY1, NIBAN1, NID1, NINJ1, NIPSNAP1, NIPSNAP2, NISCH, NKAPD1, NKRF, NKTR, NLGN1, NLGN4X, NME4, NOL8, NONO, NOTCH1, NOTCH2, NOVA1, NPC1, NPEPPS, NPLOC4, NPTN, NPTX2, NR2E1, NR2F2, NR3C1, NRAS, NRCAM, NREP, NRIP1, NRN1, NSF, NSFL1C, NSMAF, NSUN5, NT5C2, NT5E, NTRK2, NUAK1, NUCB1, NUDT11, NUDT3, NUDT4, NUP133, NUP153, NUP43, NUP54, NUSAP1, NXN, NXT2, OAZ2, ODR4, OGA, OGDH, OGFOD1, OLFML3, OPA1, OPTN, ORMDL2, OS9, OSBP, OSBPL11, OSBPL1A, OSBPL8, OSBPL9, OSER1, OSTM1, OTUB1, OXCT1, OXR1, OXSR1, P4HA1, P4HB, PA2G4, PABPN1, PACSIN2, PADI2, PAF1, PAFAH1B1, PAICS, PAIP1, PAK2, PALLD, PANK2, PAPOLA, PAQR3, PAQR4, PARN, PARP1, PARVA, PAX6, PBK, PBRM1, PBX3, PCDH17, PCDH9, PCLAF, PCM1, PCMT1, PCNP, PCYOX1, PCYOX1L, PDCD10, PDCD6, PDCD6IP, PDE4B, PDE6D, PDE8A, PDE8B, PDGFA, PDGFC, PDGFRA, PDHA1, PDHB, PDHX, PDIA6, PDPN, PDXDC1, PDXK, PDZD2, PEF1, PEG10, PELI1, PELO, PEPD, PER1, PEX12, PEX19, PEX3, PFDN1, PFKFB3, PFKM, PFKP, PGD, PGK1, PGRMC1, PGRMC2, PHB1, PHC1, PHC2, PHF1, PHF11, PHF2, PHF20, PHF21A, PHIP, PHKB, PHLDA1, PID1, PIGK, PIK3R1, PIMREG, PIN4, PINK1, PIP5K1C, PIPOX, PITPNA, PITPNB, PITPNC1, PJA1, PJA2, PKD2, PKIA, PKN2, PLAT, PLEKHA5, PLEKHB1, PLEKHB2, PLEKHF2, PLLP, PLOD1, PLOD2, PLP1, PLPBP, PLPP1, PLPP3, PLPPR4, PLS3, PLSCR3, PLSCR4, PMM1, PMPCB, PNMA1, PNMA2, PNN, PNO1, PNPO, PNRC1, PNRC2, PODXL, POGK, POGZ, POLA1, POLD3, POLDIP2, POLE3, POLI, POLR2E, POLR2F, POLR2H, POLR2J, POLR2K, POLR3B, POLR3K, POMGNT1, POP4, POP5, POSTN, POT1, POU3F2, PPA2, PPCS, PPIC, PPID, PPIF, PPM1D, PPM1G, PPME1, PPP1CB, PPP1R10, PPP1R11, PPP1R12A, PPP1R3C, PPP2CA, PPP2CB, PPP2R2A, PPP2R5C, PPP2R5E, PPP3CA, PPP3CB, PPP4R1, PPP6C, PRAF2, PRC1, PRDX3, PREB, PRELID3B, PREPL, PRKACB, PRKAG1, PRKAR1A, PRKAR2B, PRKD1, PRKDC, PRKRA, PRKRIP1, PRNP, PROM1, PROS1, PRPF4, PRPF40A, PRPS1, PRPS2, PRPSAP1, PRPSAP2, PRR13, PRRC1, PRSS23, PRUNE2, PSAT1, PSD3, PSEN1, PSIP1, PSMA5, PSMD10, PSMD3, PSMD5, PSMD7, PSMD8, PSMD9, PSME3, PSMF1, PSRC1, PTBP1, PTCD3, PTDSS1, PTK2, PTP4A1, PTPA, PTPN11, PTPN13, PTPN4, PTPRE, PTPRF, PTPRK, PTPRM, PTX3, PUM1, PUM2, PUS7, PXDC1, PXDN, PXMP2, PYGB, PYROXD1, QDPR, QKI, R3HDM2, R3HDM4, RAB11A, RAB14, RAB1A, RAB1B, RAB20, RAB21, RAB22A, RAB2A, RAB3GAP1, RAB3GAP2, RAB40B, RAB4A, RAB5A, RAB5B, RAB5C, RAB7A, RAB8A, RABGAP1, RABGEF1, RACGAP1, RAD1, RAD21, RAD23B, RAF1, RAI14, RALA, RALB, RALBP1, RALGDS, RALY, RANBP2, RANBP6, RANBP9, RAP1A, RAP1GDS1, RAP2A, RAP2B, RAP2C, RASA1, RASSF2, RB1CC1, RBBP4, RBBP6, RBL2, RBM12, RBM15B, RBM22, RBM23, RBM25, RBM26, RBM3, RBM34, RBM5, RBM7, RBM8A, RBMS1, RBX1, RCAN1, RCAN2, RCBTB1, RCBTB2, RCHY1, RCN1, RCN2, RDH11, RDX, REEP1, REEP5, REPIN1, RER1, RETREG2, RETREG3, RETSAT, REV1, REV3L, RFC2, RFK, RFTN1, RFX5, RGL1, RGL2, RGPD5, RGS1, RGS19, RGS2, RGS5, RHEB, RHOBTB3, RHOC, RHOG, RHOQ, RHOT1, RIC8A, RIDA, RIN2, RIOK3, RIOX2, RIT1, RLF, RLIG1, RMDN1, RMI1, RNASEH1, RND3, RNF10, RNF103, RNF11, RNF111, RNF13, RNF138, RNF139, RNF14, RNF24, RNF34, RNF38, RNF4, RNF40, RNF44, RNF7, RNH1, RNPS1, RO60, ROBO1, ROCK1, RPA1, RPA2, RPL28, RPN1, RPP30, RPS6KA2, RPS6KC1, RRAGA, RRAGD, RRM2, RSAD1, RSBN1, RSL1D1, RSRC1, RSRC2, RSRP1, RSU1, RTCA, RTCB, RTF2, RTN1, RUBCN, RUFY1, RUFY3, RUSC1, RWDD2B, RYBP, S100PBP, SACM1L, SACS, SAE1, SALL1, SALL2, SAP18, SAP30BP, SAR1A, SAR1B, SART1, SART3, SASH1, SATB1, SATB2, SCAMP1, SCARB2, SCCPDH, SCD, SCG5, SCIN, SCN3A, SCNM1, SCRN1, SDC2, SDC3, SDC4, SDF2, SDHAF3, SDHC, SDHD, SEC14L1, SEC16A, SEC22B, SEC23A, SEC23B, SEC24A, SEC24B, SEC24C, SEC61A1, SEC63, SEH1L, SELENOT, SEMA5A, SEPHS1, SEPHS2, SEPTIN10, SEPTIN11, SEPTIN8, SEPTIN9, SERBP1, SERINC3, SERP1, SERPINA1, SERPINE1, SERPINH1, SERTAD2, SESN1, SETD1B, SETD3, SETD5, SETX, SF1, SF3A1, SF3A3, SFPQ, SFXN1, SGCB, SGSM2, SGTA, SH2B3, SH3BGR, SH3BGRL, SH3BP4, SH3BP5, SH3GL1, SH3GLB1, SH3YL1, SHC1, SHMT2, SHOC2, SHQ1, SHROOM2, SHTN1, SIAH1, SIDT2, SINHCAF, SLA, SLBP, SLC11A2, SLC12A7, SLC16A1, SLC1A2, SLC1A4, SLC20A1, SLC24A3, SLC25A12, SLC25A13, SLC25A32, SLC25A36, SLC25A38, SLC25A4, SLC25A44, SLC25A46, SLC26A2, SLC2A1, SLC2A10, SLC30A9, SLC31A1, SLC31A2, SLC35A5, SLC35D2, SLC35E3, SLC38A1, SLC39A1, SLC39A14, SLC39A6, SLC41A3, SLC4A4, SLC6A1, SLC7A5, SLC9A6, SLTM, SMAD1, SMAD2, SMAD4, SMARCA4, SMARCA5, SMARCC2, SMARCE1, SMC4, SMC5, SMC6, SMIM7, SMNDC1, SMPD4, SMS, SMURF2, SMYD2, SNAP25, SNAP29, SNN, SNRK, SNRPB2, SNRPD1, SNRPD3, SNRPE, SNU13, SNW1, SNX10, SNX11, SNX19, SNX2, SNX27, SNX4, SNX5, SNX6, SNX7, SOBP, SOCS2, SOD2, SON, SORD, SORL1, SOX11, SOX2, SOX4, SOX9, SP3, SPAG9, SPART, SPECC1L, SPEN, SPG11, SPG21, SPG7, SPIN1, SPOCK1, SPOP, SPRY1, SPRY2, SPRY4, SPTLC1, SPTSSA, SQSTM1, SRP19, SRP72, SRPK2, SRPRA, SRPRB, SRPX, SRR, SS18L1, SS18L2, SSPN, SSR1, SSR3, SSRP1, ST13, STAG1, STAG2, STAM, STAMBP, STAT1, STAT3, STAU1, STEAP3, STK17A, STK24, STK25, STK38L, STK39, STMN1, STOM, STON1, STX12, STX18, STXBP1, SUCLG2, SUCO, SUMO1, SUMO3, SUMO4, SUPT16H, SUPT4H1, SUPT7L, SUSD6, SUZ12, SV2A, SWAP70, SYF2, SYNCRIP, SYNE2, SYNGR2, SYNJ2BP, SYPL1, SYT11, TAF11, TAF2, TAF7, TAGLN2, TANK, TAOK3, TAPBP, TARDBP, TASOR, TASOR2, TATDN2, TAX1BP1, TBC1D15, TBC1D9B, TBK1, TBL2, TCAF1, TCERG1, TCF4, TCFL5, TCIM, TCTA, TCTN3, TDG, TENM4, TENT5A, TERF1, TERF2, TEX2, TEX261, TFB2M, TFE3, TFG, TFRC, TGFB1I1, TGFBI, TGIF1, TGOLN2, THAP11, THAP12, THBS2, THOC2, THTPA, THUMPD1, THY1, TIA1, TIGAR, TIMCC, TIMM13, TIMM17A, TIMM23, TIMP2, TIMP3, TIPARP, TIPRL, TJP1, TJP2, TLCD3A, TM4SF1, TM9SF3, TMBIM1, TMBIM4, TMCO1, TMED2, TMED3, TMED5, TMED7, TMED9, TMEM100, TMEM106B, TMEM109, TMEM123, TMEM127, TMEM131, TMEM135, TMEM14A, TMEM165, TMEM168, TMEM176A, TMEM184B, TMEM230, TMEM248, TMEM255A, TMEM33, TMEM41B, TMEM43, TMEM47, TMEM50A, TMEM50B, TMEM70, TMEM87A, TMEM97, TMEM9B, TMOD1, TMT1A, TNFAIP6, TNFRSF21, TNIK, TNIP1, TNIP2, TNKS2, TNPO1, TNPO3, TNS3, TOB1, TOB2, TOMM20, TOMM70, TOP1, TOP2A, TOPBP1, TOPORS, TOR1A, TOR1AIP1, TOR1B, TP53BP2, TPCN1, TPD52, TPD52L2, TPGS2, TPM4, TPP1, TPP2, TPR, TPST1, TPST2, TPX2, TRAK2, TRAM1, TRIAP1, TRIB1, TRIB2, TRIM13, TRIM2, TRIM22, TRIM27, TRIM33, TRIM37, TRIM44, TRIM8, TRIM9, TRIOBP, TRPS1, TSC1, TSC22D3, TSEN34, TSFM, TSLIG3A, TSN, TSNAX, TSPAN12, TSPAN13, TSPAN14, TSPAN31, TSPAN6, TSPYL1, TSPYL4, TSR2, TTC13, TTC19, TTC3, TTC4, TUBB6, TUFM, TULP3, TUT7, TWF1, TXLNA, TXN2, TXNDC15, TXNDC5, TXNIP, TXNRD1, UBAC1, UBAP1, UBAP2, UBE2A, UBE2B, UBE2D2, UBE2D3, UBE2G1, UBE2H, UBE2L3, UBE2L6, UBE2N, UBE2Q1, UBE2V2, UBE2W, UBE2Z, UBE3A, UBE3C, UBE4A, UBL3, UBN1, UBP1, UBR5, UFL1, UFM1, UGDH, UNC119B, UNC13B, UNG, UPF3A, UQCC1, UQCRB, URI1, URM1, USF2, USO1, USP10, USP13, USP14, USP16, USP22, USP25, USP3, USP33, USP34, USP4, USP47, USP7, USP8, USP9X, UTP11, UTP14C, UXS1, VAMP3, VAPA, VAPB, VAT1, VCAM1, VCAN, VCP, VDAC1, VEGFA, VEZF1, VGLL4, VPS13C, VPS26A, VPS37B, VPS37C, VPS45, VPS4A, VPS4B, WAC, WASF1, WASF3, WASHC4, WASHC5, WBP1L, WBP2, WDR1, WDR19, WDR26, WDR3, WDR41, WDR45B, WDR47, WDR7, WDR73, WDR82, WEE1, WFS1, WIPF2, WIPI1, WIPI2, WNK1, WNT5A, WSB1, WSB2, WSCD1, WTAP, WWC3, XKR8, XPC, XPO1, XRCC5, YARS1, YBX3, YEATS2, YES1, YIPF5, YIPF6, YKT6, YLPM1, YME1L1, YPEL5, YRDC, YTHDC1, YTHDF1, YTHDF2, YTHDF3, YWHAE, YWHAH, YY1, ZBTB11, ZBTB20, ZBTB35, ZBTB38, ZBTB5, ZC3H11A, ZC3H14, ZC3H7A, ZC3HAV1, ZCCHC10, ZCCHC8, ZDHHC14, ZDHHC7, ZEB1, ZFAND3, ZFAND5, ZFP36, ZFP36L1, ZFR, ZFYVE16, ZFYVE21, ZHX2, ZIC1, ZKSCAN1, ZMAT3, ZMIZ1, ZMPSTE24, ZMYM3, ZMYM4, ZMYND11, ZMYND8, ZNF106, ZNF12, ZNF140, ZNF146, ZNF148, ZNF189, ZNF195, ZNF22, ZNF274, ZNF292, ZNF302, ZNF331, ZNF395, ZNF43, ZNF532, ZNF544, ZNF562, ZNF587, ZNF611
